Paper: PMC4917969
Source: Rummagene, which extracts columns of genes from supplementary tables. Genes are given as human symbols even where the study used another organism, and not in the table's order.

Column: ncomms12008-s5.xls-Sheet1-Unnamed_5
Caption: Supplementary Data 4List of genes within the identified regions in Supplementary Data 3
Genes (570): A4GNT, ABCC11, ABCC12, ABHD13, ABI3, ACY3, ADAM18, ADAM32, ADAM9, ADAMTS15, ADAMTS8, ADCYAP1R1, ADGRF4, ADPRM, AFG3L2, AGMO, AGR2, AGR3, AHR, AIP, AKAP10, ALDH3A1, ALDH3A2, ALDH3B1, ALDH3B2, ALKBH5, ALPK2, AMER1, AMOTL1, ANKMY2, ANKRD10, ANKRD12, ANKRD13A, ANKRD13D, ANKRD17, ANKRD44, ANKRD62, APCDD1, APLP2, AQP1, ARHGAP28, ARHGAP8, ARHGEF10, ARHGEF7, ARHGEF9, ARMC8, ASB12, ATG10, ATP10A, ATP10D, ATP1B3, ATP5MC1, ATPAF2, AVL9, AWAT2, B4GALNT2, B9D1, BANF1, BARX2, BBS9, BCCIP, BOLL, BRINP3, BTG3, BZW2, C11orf24, C11orf68, C11orf86, C12orf76, C16orf78, C19orf18, C21orf91, C2orf66, CA13, CA7, CABP2, CABP4, CADM2, CALCOCO2, CARNS1, CARS2, CATSPER1, CBLN1, CBR4, CCDC106, CCDC150, CDH16, CDK2AP2, CDRT15L2, CEP192, CEP70, CEP76, CES2, CES3, CES4A, CHKA, CHMP1B, CHMP4C, CHODL, CHRNA6, CHRNB3, CIAO2B, CIDEA, CLCF1, CLDN18, CLN8, CLXN, CMTM4, CNEP1R1, COL4A1, COL4A2, COPB2, COQ10B, CORIN, CORO1B, CPT1A, CRHR2, CRPPA, CST6, CTBP2, CWC15, CXADR, DBR1, DERA, DGAT2L6, DHRS7B, DHX32, DLGAP1, DLGAP2, DLX3, DLX4, DNAH7, DNAJA2, DRAP1, DRC3, DRG2, DUSP4, DUXA, DYNC1LI2, DZIP1L, E2F5, EDA, EDA2R, EDIL3, EDRF1, EEF1AKMT1, EFNB1, EIF1AD, ENDOD1, EPN1, EPN2, ERICH1, ESYT3, EVPLL, F8, FABP12, FABP4, FABP5, FABP9, FAIM, FAM117A, FAM120A, FAM120AOS, FANK1, FBXW10, FER1L6, FIZ1, FKBP14, FKBP9, FLII, FLRT3, FNTA, FOXL2, FOXL2NB, FOXO3B, FTO, GAL, GALP, GAS7, GGCT, GHRHR, GID4, GIP, GIT2, GJA3, GJB2, GJB6, GNAL, GNGT2, GOLGA6L2, GPR152, GPT2, GRAP, GRAPL, GRK2, GRK7, GSTP1, GTF3C3, HAPLN1, HDIP1, HEATR3, HECW2, HEPH, HGSNAT, HMGB1, HOXB13, HOXB9, HSP90AA1, HSPA13, HSPD1, HSPE1, HSPE1-MOB4, HTRA4, IFT81, IFT88, IGBP1, IGF2BP1, IGHMBP2, IL17D, IL20RB, IMPA1, IMPA2, ING1, INMT, IRS2, IRX3, IRX5, IRX6, ITFG1, ITGA3, ITPRID1, IZUMO2, KANSL1, KAT7, KATNAL1, KBTBD11, KBTBD2, KCNB2, KCNH7, KCNJ12, KDM2A, KDM4D, KDM4E, KIAA1671, KLK13, KLK14, KMT5B, LAMA1, LAS1L, LDLRAD4, LGALS9B, LGALS9C, LIG4, LLGL1, LMO3, LONP2, LPCAT2, LPP, LRFN4, LRP5, LRRC30, LRRC72, LRRCC1, LSM5, MACROD2, MAGEL2, MAK16, MALT1, MAP2K3, MAPK7, MARS2, MBNL1, MC2R, MC5R, MEOX2, MFAP4, MGST1, MIEF2, MIMS1, MINDY4, MKRN3, MMP2, MMP21, MOB4, MOK, MPHOSPH8, MPPE1, MRAS, MRGPRD, MRGPRF, MRPL21, MRPS22, MSN, MTCL1, MTMR8, MTSS1, MTURN, MYH1, MYH13, MYH2, MYH3, MYH4, MYH8, MYL12A, MYL12B, MYLK3, MYO15A, MYO16, MYOM2, N4BP1, NAE1, NALF2, NAPG, NATD1, NAXD, NCAM2, NCK1, NDN, NDUFB9, NDUFS8, NDUFV1, NDUFV2, NEDD4L, NETO2, NEUROD6, NFRKB, NGFR, NLRP11, NLRP4, NLRP5, NLRP9, NME9, NOD1, NPAP1, NRG1, NRIP1, NSMCE2, NT5C3A, NTM, NUDT8, NXPH3, OPHN1, OPN5, OPRK1, ORC6, OTUD6A, P2RY1, PAG1, PALLD, PC, PCMTD1, PDE1C, PDP2, PEG3, PGAP1, PHB1, PHF2, PHF21B, PHKB, PHOSPHO1, PIEZO2, PIK3CB, PIRT, PITPNM1, PJA1, PLCL1, PLEKHA2, PLEKHA8, PMP2, POFUT3, POLD4, POMK, POTEA, POTEC, POU5F1B, PPDPFL, PPP1CA, PPP1R17, PPP4R1, PPP6R3, PRAC1, PRAC2, PRDM10, PRELID3A, PRPSAP2, PRR23A, PRR23B, PRR23C, PRR5, PRR5-ARHGAP8, PSMG2, PSPC1, PTCHD4, PTPN2, PTPRCAP, PTPRM, PXDNL, RAB12, RAB20, RAB31, RAD9A, RALBP1, RALYL, RBIS, RCE1, RFPL4A, RFPL4AL1, RFTN2, RHOD, RNF112, RNF122, RNF139, RNF170, RNF7, RNMT, RP9, RPS23, RPS6KB2, RRAD, SACK1G, SAMSN1, SART1, SBK2, SBK3, SCO1, SCRN1, SEH1L, SF3B1, SH3D19, SH3RF1, SHCBP1, SHMT1, SIAH1, SLC10A5, SLC15A5, SLC20A2, SLC35B1, SLC35G2, SLC35G4, SLC47A1, SLC47A2, SLC5A10, SMCR8, SMIM17, SMIM19, SNAI2, SNF8, SNRPN, SNTG1, SNURF, SNX16, SNX19, SOSTDC1, SOX14, SPECC1, SPIN4, SPIRE1, SPOP, SQLE, SRSF8, SSBP2, SSH3, ST14, ST18, STARD8, STK17B, SYT12, TAC4, TACC1, TATDN1, TBC1D10C, TBC1D28, TBX10, TCHP, TCIRG1, TDRD3, TENT4B, TERB1, TESMIN, TEX29, TEX36, TFDP2, TGIF1, THAP1, TM2D2, TMEM11, TMEM134, TMEM167A, TMEM220, TMEM238L, TMEM45B, TMEM65, TNFSF13B, TOP3A, TOP6BL, TPCN2, TPTE2, TSGA10IP, TSPAN13, TTI2, TTLL6, TUBB6, TVP23B, TWSG1, TXNDC2, TYW2, U2AF2, UBE2Z, UBE3A, ULK2, UNC93B1, UROS, USP22, USP25, USP29, VAPA, VCAN, VDAC3, VPS35, VSIG4, WASHC5, WDR20, WIPF3, WNK2, XPO4, XRCC4, YIPF6, ZBTB10, ZBTB44, ZC3H12B, ZC4H2, ZFAND1, ZFP28, ZIM2, ZIM3, ZMYM2, ZMYM5, ZNF135, ZNF256, ZNF418, ZNF423, ZNF444, ZNF470, ZNF471, ZNF519, ZNF524, ZNF532, ZNF572, ZNF579, ZNF580, ZNF581, ZNF582, ZNF583, ZNF585A, ZNF585B, ZNF606, ZNF652, ZNF667, ZNF704, ZNF71, ZNF784, ZNF787, ZNF835, ZNF865, ZNRF2, ZRANB1, ZSCAN1, ZSCAN18, ZSCAN5A, ZSCAN5B

Column: ncomms12008-s3.xls-Santarius-Unnamed_4
Caption: Supplementary Data 2List of cancer driver genes associated with amplifications based on the following references: 1-7
Genes (77): AKT2, AKT3, AR, ARPC1A, AURKA, BAG4, BCL2L2, BIRC2, CACNA1E, CCND1, CCND2, CCNE1, CDC6, CDK4, CDK6, CHD1L, CKS1B, COPS3, DCUN1D1, DYRK2, E2F3, EEF1A2, EGFR, EIF5A2, EMSY, ERBB2, ETV1, FADD, FGFR1, GATA6, GPC5, GRB7, IST1, JUN, KIT, KRAS, LSM1, MAP3K5, MDM2, MDM4, MED29, MET, MITF, MTDH, MYC, MYCL, MYCN, NCOA3, NKX2-1, NKX2-8, NSD3, PAK1, PAX9, PIK3CA, PLA2G10, PPM1D, PRKCI, PTK6, RAB23, RAB25, REL, RPS6KB1, RUVBL1, SHC1, SHH, SKP2, SMURF1, STARD3, TCIM, TRIB1, YAP1, YEATS4, YWHAB, YWHAQ, YWHAZ, ZNF217, ZNF639

Column: ncomms12008-s3.xls-Manning-name2
Caption: Supplementary Data 2List of cancer driver genes associated with amplifications based on the following references: 1-7
Genes (127): ABL1, ABL2, ACTR2, ACVR1, ACVR1B, ACVR1C, ACVR2B, ACVRL1, AMHR2, ANKK1, ARAF, AXL, BLK, BMPR1A, BMPR1B, BMPR2, BMX, BRAF, CSF1R, CSK, DDR1, DDR2, EGFR, EPHA1, EPHA10, EPHA2, EPHA3, EPHA4, EPHA5, EPHA6, EPHA7, EPHA8, EPHB1, EPHB2, EPHB3, EPHB4, EPHB6, ERBB2, ERBB3, ERBB4, FER, FES, FGFR1, FGR, FLT1, FLT3, FLT4, FRK, FYN, HCK, IGF1R, ILK, INSR, INSRR, IRAK1, IRAK2, IRAK3, IRAK4, ITK, JAK1, JAK2, JAK3, KDR, KIT, KSR1, KSR2, LCK, LIMK1, LIMK2, LMTK1, LMTK2, LMTK3, LRRK1, LRRK2, LTK, LYN, MAP3K10, MAP3K11, MAP3K12, MAP3K13, MAP3K20, MAP3K7, MAP3K9, MATK, MERTK, MET, MLKL, MST1R, MUSK, NTRK1, NTRK2, NTRK3, PDGFRA, PDGFRB, PTK2, PTK2B, PTK6, PTK7, RAF1, RET, RIPK1, RIPK2, RIPK3, RIPK4, ROR1, ROR2, ROS1, RYK, SRC, SRM, STYK1, SYK, TEC, TEK, TESK1, TESK2, TGFBR1, TGFBR2, TIE1, TNK1, TNK2, TNNI3K, TXK, TYK2, TYRO3, YES1, ZAP70

Column: ncomms12008-s3.xls-Grasso-name2
Caption: Supplementary Data 2List of cancer driver genes associated with amplifications based on the following references: 1-7
Genes (20): AP5Z1, AR, ATRX, BMP7, CBX4, CDK4, CYP11B1, ELK3, ERCC5, FASN, FXN, KAT6B, KDM6A, MAD1L1, PRKDC, SETD1B, SETDB1, STAG2, TNK2, WNT9A

Column: ncomms12008-s3.xls-Taylor-name2
Caption: Supplementary Data 2List of cancer driver genes associated with amplifications based on the following references: 1-7
Genes (17): AMACR, BRAF, DAPK1, DOK5, ELK4, EP300, EZH2, MYC, NCOA1, NCOA2, PXN, RAN, RICTOR, SKP2, SOX9, SYK, TNK2

Column: ncomms12008-s3.xls-Schilsky-name2
Caption: Supplementary Data 2List of cancer driver genes associated with amplifications based on the following references: 1-7
Genes (32): ABL1, ALK, BCR, BRAF, BTK, EGFR, EML4, ERBB2, ESR1, FGFR1, FGFR2, FGFR3, FGFR4, FLT1, FLT3, FLT4, JAK1, JAK2, KIT, MAP2K1, MAP2K2, MET, MTOR, NTRK2, PDGFRA, PDGFRB, RET, ROS1, SMO, TEK, TSC1, TSC2

Column: ncomms12008-s3.xls-Deleted-name2
Caption: Supplementary Data 2List of cancer driver genes associated with amplifications based on the following references: 1-7
Genes (21): CDH1, CDKN2A, CYLD, ERG, FOXP1, KDM6A, MAP2K4, MLH1, MSH2, MSH6, NF1, NF2, PTEN, RB1, RYBP, SHQ1, SMAD4, SOCS1, STK11, TMPRSS2, TP53
